Gene lists read by software from the paper's tables and supplementary files (Rummagene). Names were converted to human gene symbols, whatever the organism studied; row order is not kept.

Genes (200): ABL1 AKT1 AKT2 AKT3 ALK ARAF AXL BLK BMPR2 BRAF BRSK1 BRSK2 BTK CAMK4 CAMKK1 CAMKK2 CDC42BPG CHEK1 CHEK2 CLK1 CLK2 CLK3 CLK4 CSF1R CSK CSNK1G2 DAPK1 DAPK2 DCLK1 DCLK2 DDR1 DDR2 DMPK DSTYK DYRK1B DYRK2 DYRK3 DYRK4 EGFR EPHA1 EPHA2 EPHA3 EPHA4 EPHA5 EPHA6 EPHA7 EPHA8 EPHB1 EPHB2 EPHB3 EPHB4 FER FGFR1 FGFR2 FGFR3 FGFR4 FGR FLT3 FYN GRK1 GRK2 GRK3 GRK4 GRK5 GRK6 GRK7 HCK HIPK1 HIPK2 HIPK3 HIPK4 IGF1R INSR IRAK1 IRAK4 ITK JAK1 JAK2 JAK3 KSR1 KSR2 LATS1 LATS2 LCK LIMK1 LIMK2 LRRK2 LYN MAK MAP2K1 MAP2K2 MAP2K3 MAP2K4 MAP2K5 MAP2K6 MAP2K7 MAP3K1 MAP3K2 MAP3K21 MAP3K3 MAP3K6 MAPK10 MAPK3 MAPK8 MAPK9 MAPKAPK2 MAPKAPK3 MARK1 MARK3 MARK4 MELK MKNK1 MKNK2 MUSK MYLK3 MYLK4 MYO3A NDP NEK1 NEK11 NEK2 NEK3 NEK4 NEK5 NEK6 NEK7 NEK8 NEK9 NIM1K NLK NTRK1 NTRK2 NTRK3 PAK1 PAK2 PAK3 PAK4 PAK5 PAK6 PASK PEAK1 PIM1 PIM2 PIM3 PLK1 PLK2 PLK3 PRKX PTK2B PTK6 RAF1 RET RIPK2 RIPK3 ROCK1 ROCK2 RPS6KA1 RPS6KA2 RPS6KA3 RPS6KA6 SBK1 SGK1 SGK2 SIK1 SIK2 SIK3 SNRK SRMS SRPK1 SRPK2 STK11 STK16 STK26 STK33 SYK TAOK1 TBK1 TEC TESK1 TGFBR2 TLK1 TLK2 TNIK TNK1 TNK2 TSSK2 TTBK1 TTBK2 TXK TYK2 ULK1 ULK2 ULK3 VRK1 VRK2 WEE1 WNK1 WNK2 WNK3 ZAP70
Column: mmc1.docx-1-Table_S1_Kinase_Profiling_Report
Caption: Supplementary Material

Paper: PMC7115410
